Paper: PMC6990134
Source: Rummagene, which extracts columns of genes from supplementary tables. Genes are given as human symbols even where the study used another organism, and not in the table's order.

Column: fmicb-10-03085.nxml--Gene_name
Caption: calculate the fold-change compared to the normal gene expression. The specific pig gene primers (**Table 4**)  Sequences of the primers used for RT-qPCRTLR2TLR3TLR4TLR8TLR9RIG-IMyD88TRIFFcRnTGF-βIL-1βIL-6IL-8TNF-αGAPDH
Genes (9): GAPDH IL6 RIGI TICAM1 TLR2 TLR3 TLR4 TLR8 TLR9
